Source: Rummagene, which extracts columns of genes from supplementary tables. Genes are given as human symbols even where the study used another organism, and not in the table's order.

Genes (10): CEACAM8 SELPLG PTPRC ADGRE2 CXCR4 ICAM1 CD14 TLR2 SELL CEACAM6
Column: JIR2019-8016254.nxml--Representative_phenotype

Paper: PMC6421822
